Source: Rummagene, which extracts columns of genes from supplementary tables. Genes are given as human symbols even where the study used another organism, and not in the table's order.

Genes (21): CDK16 CDK17 CDK18 CDK7 CDK9 CDK2 CDK20 CDK1 CDK19 CDK4 CDK8 CDK14 CDC25A CDK10 CDK6 CDK12 CDK15 CDK13 BRD4 CDK3 CDK5
Column: 41392_2024_Article_2080.nxml-Table_1-CDK

Paper: PMC11734941
